Source: Rummagene, which extracts columns of genes from supplementary tables. Genes are given as human symbols even where the study used another organism, and not in the table's order.

Genes (9): PTEN BRAF TP53 NRAS IDH2 IDH1 EGFR PIK3CA KRAS
Column: oncotarget-07-68206-s011.docx-0-Supplemental_Table_13_OncoScan_HotSpot_Panel; oncotarget-07-68206-s014.docx-12-Supplemental_Table_13_OncoScan_HotSpot_Panel
Caption: 74 clinically actionable somatic mutations in 9 genes, which includes both SNVs and indels (**Supplementary Table S13**)

Genes (5): MITF EGFR MYC PIK3CA BCL6
Column: oncotarget-07-68206.nxml--Gene
Caption: Guardant analyzes 16 out of 68 genes for CNVs (as of March 2015). Table **7**  OncoScan CNV result comparison to clinical reports from Foundation Medicine and Guardant HealthMYCCopy Neutral Loss in region containing exons 1-59AmpNo Change (only 2 probes in 2Mb region of gene)BCL6EGFRMITFDelPIK3CA

Genes (17): CCNE1 ERBB2 PIK3CA MCL1 RICTOR FOXP1 IL7R KLHL6 ATM FGF10 SDHA CEBPA PRKCI PRKN IKZF1 EGFR QKI
Column: oncotarget-07-68206.nxml--Sample

Genes (14): BCL2 APC AKT3 AURKB ARAF ALK AURKA ATM BARD1 AKT1 ABL1 AR AXL AKT2
Column: oncotarget-07-68206-s014.docx-9-Supplemental_Table_10_TumorNext_Solid_Tumor_Panel; oncotarget-07-68206-s008.docx-0-Supplemental_Table_10_TumorNext_Solid_Tumor_Panel
Caption: reflected poor calls for only 27 SNPs in 19 genes (Supplementary Tables S15 and **S16**)

Genes (15): BRAF BRIP1 CHEK2 CDK4 CBL BRCA1 BCL2L1 CCND3 BTK CDH1 BRCA2 CDKN2A BCL2L2 BMPR1A CCND1
Column: oncotarget-07-68206-s014.docx-9-Supplemental_Table_10_TumorNext_Solid_Tumor_Panel_1; oncotarget-07-68206-s008.docx-0-Supplemental_Table_10_TumorNext_Solid_Tumor_Panel_1
Caption: reflected poor calls for only 27 SNPs in 19 genes (Supplementary Tables S15 and **S16**)

Genes (17): BRCA2 EPHA5 EPHA2 DNMT3A DDR2 CSF1R EZH2 ERBB3 ERBB2 EPHB1 EPHA7 EGFR CTNNB1 FGFR1 EPHA3 ERBB4 ESR1
Column: oncotarget-07-68206-s014.docx-9-Supplemental_Table_10_TumorNext_Solid_Tumor_Panel_2; oncotarget-07-68206-s008.docx-0-Supplemental_Table_10_TumorNext_Solid_Tumor_Panel_2
Caption: reflected poor calls for only 27 SNPs in 19 genes (Supplementary Tables S15 and **S16**)

Genes (15): FANCD2 FLT1 FGFR1 FOXL2 FBXW7 FGFR2 FANCC GNA11 FGFR4 FLT3 FANCA FLT4 FGFR3 FLCN FH
Column: oncotarget-07-68206-s014.docx-9-Supplemental_Table_10_TumorNext_Solid_Tumor_Panel_3; oncotarget-07-68206-s008.docx-0-Supplemental_Table_10_TumorNext_Solid_Tumor_Panel_3
Caption: reflected poor calls for only 27 SNPs in 19 genes (Supplementary Tables S15 and **S16**)

Genes (16): JAK2 JAK1 GNAS NOTCH2 IDH2 HSP90AA1 JAK3 KIT IDH1 KRAS HRAS IGF1R GNAQ KDR MAP2K1 IL7R
Column: oncotarget-07-68206-s014.docx-9-Supplemental_Table_10_TumorNext_Solid_Tumor_Panel_4; oncotarget-07-68206-s008.docx-0-Supplemental_Table_10_TumorNext_Solid_Tumor_Panel_4
Caption: reflected poor calls for only 27 SNPs in 19 genes (Supplementary Tables S15 and **S16**)

Genes (17): MUTYH MAX PDGFRA MSH2 NTRK1 MSH6 KMT2A MTOR MRE11 MITF MET MPL MAP2K4 MYCN MDM2 MAP2K2 MLH1
Column: oncotarget-07-68206-s014.docx-9-Supplemental_Table_10_TumorNext_Solid_Tumor_Panel_5; oncotarget-07-68206-s008.docx-0-Supplemental_Table_10_TumorNext_Solid_Tumor_Panel_5
Caption: reflected poor calls for only 27 SNPs in 19 genes (Supplementary Tables S15 and **S16**)

Genes (17): NRAS NTRK1 PARP2 NF1 NOTCH2 NOTCH4 RAF1 MYD88 NOTCH1 PDGFRA PAK5 RET NOTCH3 NBN NF2 PARP1 PALB2
Column: oncotarget-07-68206-s014.docx-9-Supplemental_Table_10_TumorNext_Solid_Tumor_Panel_6; oncotarget-07-68206-s008.docx-0-Supplemental_Table_10_TumorNext_Solid_Tumor_Panel_6
Caption: reflected poor calls for only 27 SNPs in 19 genes (Supplementary Tables S15 and **S16**)

Genes (14): PIK3CA RAF1 ROS1 RAD50 PDGFRB RARA RAD51C PTPN11 PTCH1 PIK3CG PIK3CB PIK3R1 PTEN RAD51D
Column: oncotarget-07-68206-s014.docx-9-Supplemental_Table_10_TumorNext_Solid_Tumor_Panel_7; oncotarget-07-68206-s008.docx-0-Supplemental_Table_10_TumorNext_Solid_Tumor_Panel_7
Caption: reflected poor calls for only 27 SNPs in 19 genes (Supplementary Tables S15 and **S16**)

Genes (15): SDHB SDHC SDHA ROS1 SMAD4 SMO RET SRC SMARCB1 STK11 RB1 SDHAF2 RUNX1 SDHD STAT3
Column: oncotarget-07-68206-s014.docx-9-Supplemental_Table_10_TumorNext_Solid_Tumor_Panel_8; oncotarget-07-68206-s008.docx-0-Supplemental_Table_10_TumorNext_Solid_Tumor_Panel_8
Caption: reflected poor calls for only 27 SNPs in 19 genes (Supplementary Tables S15 and **S16**)

Genes (7): TMEM127 TSC1 TSC2 TET2 TOP1 TP53 VHL
Column: oncotarget-07-68206-s014.docx-9-Supplemental_Table_10_TumorNext_Solid_Tumor_Panel_9; oncotarget-07-68206-s008.docx-0-Supplemental_Table_10_TumorNext_Solid_Tumor_Panel_9
Caption: reflected poor calls for only 27 SNPs in 19 genes (Supplementary Tables S15 and **S16**)

Genes (33): SDHA PIK3CG FGFR4 ROS1 NOTCH1 ESR1 AURKA PIK3R2 NOTCH2 ALK MUTYH EPHA7 RET FGFR3 APC PDGFRB BARD1 KMT2A PARP1 FLT1 EGFR CCND3 NOTCH3 NOTCH4 TP53 BRCA2 SMO ERBB2 BRCA1 KDR MAP2K2 DDR2 SDHB
Column: oncotarget-07-68206-s014.docx-10-Supplemental_Table_11_Concordance_between_TumorNext_and_HapMap_NA07019_Reference_1; oncotarget-07-68206-s009.docx-0-Supplemental_Table_11_Concordance_between_TumorNext_and_HapMap_NA07019_Reference_1
Caption: reflected poor calls for only 27 SNPs in 19 genes (Supplementary Tables S15 and **S16**)

Genes (37): FANCA BCL2L2 GNA11 RET FLT1 PARP1 RAD51D ROS1 KDR FGFR3 JAK1 MUTYH TSC2 MET PIK3R2 NOTCH2 BARD1 SDHB SMO CCND3 PTCH1 NF1 EPHA7 EGFR ERBB2 MAP2K2 PMS2 BRCA1 MSH6 BRCA2 AURKA FGFR4 SDHA ESR1 PDGFRB ALK NOTCH3
Column: oncotarget-07-68206-s014.docx-11-Supplemental_Table_12_Concordance_between_TumorNext_and_HapMap_NA10857_Reference_1; oncotarget-07-68206-s010.docx-0-Supplemental_Table_12_Concordance_between_TumorNext_and_HapMap_NA10857_Reference_1
Caption: reflected poor calls for only 27 SNPs in 19 genes (Supplementary Tables S15 and **S16**)

Genes (17): DNMT3A FLT4 RET FANCA CDKN2A NTRK1 MUTYH EPHA5 FANCD2 IDH2 NOTCH1 NOTCH4 EPHA2 NOTCH3 IGF1R ERBB2 MYCN
Column: oncotarget-07-68206-s014.docx-15-Supplemental_Table_16_Discordant_CytoSNP850K_Array_SNPs
Caption: reflected poor calls for only 27 SNPs in 19 genes (Supplementary Tables S15 and **S16**)

Genes (10): ASXL1 AURKA ARID1A ATM AKT2 AR APC ABL1 ALK AKT1
Column: oncotarget-07-68206-s014.docx-16-Supplemental_Table_17_Genes_that_are_actionable_based_on_CNV_status
Caption: reflected poor calls for only 27 SNPs in 19 genes (Supplementary Tables S15 and **S16**)

Genes (9): CCND1 BCR CCND3 BRAF BCL2L11 BAP1 BRCA1 CCND2 BRCA2
Column: oncotarget-07-68206-s014.docx-16-Supplemental_Table_17_Genes_that_are_actionable_based_on_CNV_status_1
Caption: reflected poor calls for only 27 SNPs in 19 genes (Supplementary Tables S15 and **S16**)

Genes (10): CDH1 CDK4 CDKN2A CCNE1 CDKN1A CDK8 CDKN2B CDK6 CDKN1B CEBPA
Column: oncotarget-07-68206-s014.docx-16-Supplemental_Table_17_Genes_that_are_actionable_based_on_CNV_status_2
Caption: reflected poor calls for only 27 SNPs in 19 genes (Supplementary Tables S15 and **S16**)

Genes (10): ESR1 CTNNB1 ERBB3 EML4 EPHB2 DNMT3A EGFR DDR2 E2F3 ERBB2
Column: oncotarget-07-68206-s014.docx-16-Supplemental_Table_17_Genes_that_are_actionable_based_on_CNV_status_3
Caption: reflected poor calls for only 27 SNPs in 19 genes (Supplementary Tables S15 and **S16**)

Genes (10): FRS2 FLT3 HRAS FGFR1 HIF1A EWSR1 FBXW7 FGF4 FGFR3 FGFR2
Column: oncotarget-07-68206-s014.docx-16-Supplemental_Table_17_Genes_that_are_actionable_based_on_CNV_status_4
Caption: reflected poor calls for only 27 SNPs in 19 genes (Supplementary Tables S15 and **S16**)

Genes (10): IGF1R KRAS KIF5B JAK2 KDR IDH2 IDH1 LRP1B KDM6A KIT
Column: oncotarget-07-68206-s014.docx-16-Supplemental_Table_17_Genes_that_are_actionable_based_on_CNV_status_5
Caption: reflected poor calls for only 27 SNPs in 19 genes (Supplementary Tables S15 and **S16**)

Genes (9): MDM2 MDM4 MGMT MSH6 KMT2A MAP2K1 MCL1 MPL MET
Column: oncotarget-07-68206-s014.docx-16-Supplemental_Table_17_Genes_that_are_actionable_based_on_CNV_status_6
Caption: reflected poor calls for only 27 SNPs in 19 genes (Supplementary Tables S15 and **S16**)

Genes (9): NRAS NKX2-1 PDGFRA PIK3CA NOTCH1 NF2 MYC NF1 MTOR
Column: oncotarget-07-68206-s014.docx-16-Supplemental_Table_17_Genes_that_are_actionable_based_on_CNV_status_7
Caption: reflected poor calls for only 27 SNPs in 19 genes (Supplementary Tables S15 and **S16**)

Genes (10): PTPRD RB1 PIK3R1 PML PTEN RARA RPTOR ROS1 RICTOR RET
Column: oncotarget-07-68206-s014.docx-16-Supplemental_Table_17_Genes_that_are_actionable_based_on_CNV_status_8
Caption: reflected poor calls for only 27 SNPs in 19 genes (Supplementary Tables S15 and **S16**)

Genes (10): TET2 RUNX1 TP53 SMARCA4 SOX2 TSC2 STK11 VHL SMAD4 TSC1
Column: oncotarget-07-68206-s014.docx-16-Supplemental_Table_17_Genes_that_are_actionable_based_on_CNV_status_9
Caption: reflected poor calls for only 27 SNPs in 19 genes (Supplementary Tables S15 and **S16**)

Paper: PMC5356550
